Paper: PMC9175349
Source: Rummagene, which extracts columns of genes from supplementary tables. Genes are given as human symbols even where the study used another organism, and not in the table's order.

Column: 12906_2022_3637_MOESM2_ESM.docx-0-Protein_Name
Caption: detailed in additional table S1. Asthma and IPF disease-specific PPI networks were established (Fig. **2**)  Additional file 2: Table S2. Top 15 core proteins in the asthma-specific PPI network. Table S3. Top 15 core proteins in the IPF specific PPI network
Genes (15): ALB MAPK3 AKT1 GAPDH TNF EGFR VEGFA CXCL8 EGF MYC IL10 STAT3 TP53 INS IL6

Column: 12906_2022_3637_MOESM2_ESM.docx-0-Protein_Name_1
Genes (15): IL6 MAPK1 TP53 HSP90AA1 EGF AKT1 ALB MYC GAPDH NME8 INS APP VEGFA EGFR TNF

Column: 12906_2022_3637_MOESM2_ESM.docx-1-Protein_Name
Genes (15): TP53 EGF STAT3 ESR1 TNF VEGFA CDH1 IL1B AKT1 MYC EGFR JUN FN1 CXCL8 IL6

Column: 12906_2022_3637_MOESM2_ESM.docx-1-Protein_Name_1
Genes (15): FN1 MYC ESR1 VEGFA CFTR ACTB EGF TERT EGFR AKT1 IL6 STAT3 CDH1 TP53 JUN

Column: 12906_2022_Article_3637.nxml--Protein_Name
Caption: retrieved and were regarded as the potential targets for asthma and IPF treatment (Fig. **3**)  Top 15 potential targets in the 56 potential targets PPI networkIL6EGFRVEGFAIL1BAKT1TNFESR1PTGS2JUNEGFMAPK14CCL2IL4CEBPBCXCL10
Genes (15): TNF VEGFA IL6 TGFB1 MAPK14 JUN AKT1 ICAM1 IL4 IL1B CCL2 EGF EGFR MMP2 PTGS2

Column: 12906_2022_Article_3637.nxml--Protein_Name_1
Genes (15): IL1B ESR1 EGF JUN AKT1 PTGS2 IL6 EGFR CXCL10 CEBPB VEGFA IL4 TNF CCL2 MAPK14

Column: 12906_2022_3637_MOESM1_ESM.xlsx-Sheet1-Supplementary_Table_S1_Proteins_related_to_asthma_and_IPF_based_on_TTD_CTD_and_DisGeNET_database
Caption: the TTD, CTD, and DisGeNET database (Duplicates were removed and detailed in additional table S**1**)  Additional file 1: Supplementary Table S1. Proteins related to asthma and IPF based on TTD, CTD and DisGeNET database
Genes (1223): ARVCF CYP1A2 DRD2 SLC22A1 ATF3 SRXN1 SERPINB2 EPX OAS1 PPARGC1A TLR9 JAK2 IKZF3 TNF AKT1 SLCO6A1 NTRK1 F2R NEFH GAPDH DNAAF1 MT2A CDKN1A KNG1 CYSLTR2 ABCC4 LUC7L2 DUSP6 FCER2 CRYAB MKI67 TYMS SCNN1A DBH XKR6 SFTPA1 FBXL7 ITGA5 ICOS MST1 PMP22 CCDC28B GSK3B MED24 GAS1 SEC24C RSPH9 CYP17A1 UBE2C STAT1 PIK3CB BTG1 SIX3 OGG1 ITPR1 ZNF841 IKZF4 CTNNA3 PRKCD CCDC33 LDHA MAPK8 DDIT4 CDKN3 CTSD GDF15 TAT B2M CCL5 WDR36 PGR IL13 TBX1 RUNX2 PBX2 BHLHE40 ABCG2 NUPR1 CKS1B CCL7 EDN1 CFAP300 CDC42 IL23A SFTPD PTGES MCIDAS KRT18 MMP1 CBR1 PARP1 GEM ESR1 FST DOCK8 ODAD4 ADAMTS9 IL25 LPIN2 JMJD1C GSTA2 BBS1 IFNB1 A4GALT SPAG1 MEF2C FABP5 PITPNC1 MGMT SPSB1 GSTO1 MAF CX3CR1 TRIM8 NKX2-1 GPX4 DPP6 SKP2 MYC IGF1 GAB1 ETS2 PRORP PTMA AIFM1 IL12B PRDX1 EPO MAP3K6 PMAIP1 MX1 IL5 SERPINC1 ABCC1 GPX3 RAPGEF6 ALAS1 AQP3 IGFBP3 GLDC FOXA1 MCM2 PUS10 PDE4A TGFBR1 MAPK14 MANBA GRID1 IRF7 HLA-DRB5 CHRM3 FZD4 ABCC2 NOTCH4 DNAAF2 PTGER2 ID2 CHAT TNFAIP3 PTGS2 FAS ETS1 SELENOP C3 CTNNB1 DNAAF11 PRMT1 ERCC2 DNAL1 TNFAIP6 GSTA1 ARCN1 CXCL5 PTK2B IL1R1 EVI5 FCER1G HDAC7 HSP90AB1 CARM1 PTGDR2 PLK4 IL18R1 ADIPOQ ADRB3 PON1 RPL7 KIF16B ERRFI1 CYBB HLA-DPB1 ADGRE1 COL4A1 OTULINL CRIM1 GP9 MSR1 PRNP G0S2 IFNA1 CAPN2 CDON TMEM258 CDHR3 PTGDR CD22 SHH CYP11A1 CCDC167 AGTR2 IGF1R ZFPM2 SCN10A HGF ICAM2 COL5A1 NPPA ZMYND10 CCL2 CCL24 CCR3 HSPB1 DNAAF4 MMP9 IL4R CCNO CPT1A PLA2G7 KLK3 ARF1 GLT1D1 BUB1 PSMD3 LTF VIP ABCD1 ADRA2C BDNF MROH7 BAG3 SLC10A1 PRR5L AURKA CDK1 SCD HSPA8 MYB EGFR CTLA4 EFNB2 ADA S100A4 TIMP1 CDKN1B RSAD2 KCNMB4 HPGDS IL4 MBP PRMT3 RSPH1 KLHL24 TF ODAD2 ATG16L1 CDH1 SPATA32 ZPBP2 RGS4 SLC16A7 HLA-G NFKBIZ DPP10 FOS TGIF1 LTA TNFAIP8 TNFRSF1A ANXA1 CASP9 BCL2L1 TSLP CSF3 ISG15 FTH1 AHSG GLB1 CLEC16A IL2RB CRIPTO TIPARP CLDN1 SLC6A12 NR3C1 PEPD TIMP3 FLG SOD1 COL5A2 MMP2 CYP1B1 TACR2 HSPD1 DNAAF19 PPARA TGFA SLC7A2 ZIC2 LIG1 HSPA1A NQO1 DPP4 LTB4R2 IL12A PCK1 ARHGAP24 KRT19 ODAD3 AP1S3 NFE2L2 DNMT3A RAC1 DUSP5 PLAU CD83 FSHB XDH PPP1R12B FGFR1 FOSL1 SPHK1 CCDC39 RUNX1 PDZRN4 ACTA2 BAK1 CFD PRKG1 MMP8 LTB4R TRIB1 DNAJB1 PTCH1 CAMP REN COG6 PIK3CA CDKN2C PTP4A1 CKM CCL26 THBS1 ERBB4 ALPL DISP1 ITSN2 RNF19A HLA-B HES1 ARG1 MMP10 TSBP1 PHLDA2 VDR LOX ACACA C5AR1 IL22 S100A6 ITGA8 UGT1A6 GATD3 MME BID MICB BIRC3 GSTK1 F3 GADD45A RELA ZBTB46 MTOR STK36 PRKCE SERPINA1 PRKCQ IL13RA2 A2M PDCD4 PTEN TENM3 CRB1 DNAH11 PPP2CA PRKCB UCN IRGM MT-CO2 CALCA HFE GSR DDIT3 NTRK2 MC4R PRSS1 ARHGAP31 EGR1 BACH2 COL1A2 COMT IL3 HRH1 CXCL8 SMAD3 CASP3 CDKN2B FKBP5 CD36 RIPOR2 ORM1 RARA SLC30A8 CLSTN1 CXCL10 CRISPLD2 ANGPTL4 RMI2 CYCS ADORA1 GSTM3 TRPV1 EEFSEC UCP2 PECAM1 AGTR1 IL6ST GSTM2 BCHE STAT6 MUC1 MGST1 ESRRA LRRK2 LIFR SELL CHRM2 IGFBP5 MT-CO1 IL6R CCND2 PDE11A ODC1 FGF1 APP TNFRSF1B CCNA2 IL2 CDSN POMC CREB1 LPL MAFF AREG MS4A2 CYP1A1 EFNA1 GCLM MAOA DRC4 PRL H2AX LRRC56 SYK PLIN2 NPSR1 HIRA MMP13 HMOX2 ABCC5 TESPA1 CAMK4 CCL19 SULT1A1 PIGR GP1BB GSDMB MAP1LC3B EPHX1 TLR3 CAV1 SMAD2 ZDHHC24 STAR ATRN HSPA5 JUNB PSORS1C1 CYP26A1 ATM TDRKH BIRC5 OFD1 BAX NT5E FADS1 HLA-DQB1 TNFSF9 CASP6 CCR4 CYP19A1 DUSP4 TBCD TTR CA4 AHSA1 SPINK5 MARCO ADAMTSL1 HLA-DRB1 ITGB6 PRC1 CXCL1 TK1 HSD11B2 MCM4 SQLE MAPK1 CXCL12 NFKBIA HDAC2 NR1I3 CASP2 UCHL1 GSTM1 GNAI1 CCL3 HLA-DPA1 PDE5A OTOG TNIP1 GCG CCR2 ENO1 CASP7 ICAM1 JUND FOXM1 MAP4K4 GSN FGF2 IRF1 DNMT3B THY1 HLA-DQA2 TLR6 TLR1 TPM3 ILDR1 RBM45 KLKB1 TAGAP TNFRSF11A CSF3R NOX4 VEGFA IL17F MTHFD1L GPX1 LPP ATP2A2 LTA4H DNAI2 ATG12 SERPINB7 HNMT CDH17 CDC25A HLA-DRB3 TJP1 GNAS MET CHRM4 ACHE PDGFRB LTC4S ASPH C3AR1 ADAMTS14 RGS22 DRC2 MT3 HDAC4 NRROS OAS2 HAVCR1 JUN DNMT1 CLU KIT ACMSD PTGDS LEP EGR2 CYSLTR1 COL3A1 ARRDC1 IGF2 IRF4 RUNX3 VIPR1 TAP2 GART SOD2 CHRM5 D2HGDH ITGB1 CLCA1 TATDN1 HSPA2 STAT3 SLC27A5 HR GRAP2 CXCL14 SOCS3 CEL FHL5 BCL6 CD4 CCR5 CD247 ARHGEF5 PPP2CB PLA2G4A AR CD69 IFITM1 EMSY ANGPT1 ZNF432 SLC5A1 ITGB8 CD40 CAT KIF3A TJP2 JAKMIP1 CCND1 ARNT CFAP298 DLL1 PPP1R15A EEF1A1 POLDIP2 SLC22A5 CAPN1 GFAP ACTG1 HYDIN TBXA2R ATXN2 DGKH POM121L2 ALMS1 IL33 FOXP3 SREBF1 DNAJB9 PLEK CCNB2 CASP1 TRPA1 ROS1 TLR2 ITPR3 LACC1 PHLDA1 PLEKHG4B AGER TP53 ACKR3 VCAM1 NOD2 POLI PKM MCF2L DENND1B GPAT3 IL18 TIMP2 FGA CHI3L1 SAXO1 DDX41 E2F8 SBNO2 NPY RORA CXCR4 CYP3A5 RSPH4A ZNF614 PER1 FASLG PLAT LMNA KLF4 ITPKA GREB1 TACR1 TALDO1 IL23R PIK3CD STAT2 FBXL20 FEV GPX2 CXCL2 KRT7 TLR7 ITGAX HMGB1 BNIP3 KPNA2 SNCA NEK9 ZNF618 CYP2B6 SCARB1 BST2 SQSTM1 GATA3 PGAP3 FOSB PDE4D TP53INP1 SLC5A7 IL6 NFKB1 GCH1 TRIB3 PFKFB3 PHF19 ITLN1 BLTP1 FABP4 UGT1A1 ORMDL3 PARD3B TAC1 CDKN2A DDX39B CSF1 ASXL3 LRP2BP MMP3 CCNB1 CCR8 ATG5 MIF TBXAS1 TYK2 GSTP1 C5 OR5V1 LTBR LCAT IL1RN EIF5A CCL4 ADM NR1I2 S100A8 PRF1 KIF11 DNAAF5 KCNQ5 SLC5A12 IL9 NDRG1 PIGX GLCCI1 RAD51B PDGFB TFRC MYRF WDPCP ABTB3 PTPRK CAVIN2 CALR SIK2 ADCY2 MYDGF CXCL11 CYP2C9 ANXA2 BCL2L11 SCGB3A2 HSD3B1 TGM2 KRT8 MCM6 DNAAF3 MT1A DNAAF6 JAZF1 BRS3 IFNL3 MED1 DUSP1 PTGER3 FKBP4 SPRR2B MYD88 EDNRB TSC22D3 FCGR2B CYP2E1 ICOSLG CETP PTPN2 PMEL RPGR DPH1 NDFIP1 CD14 CRP NRXN1 SH3PXD2A TNFRSF10B SPP1 FOXH1 ERBB2 PRDX2 LITAF SLPI CXCL3 ALOX5 ITGB2 IRAG1 CARMIL2 CD86 APOA1 LY96 CXCL9 MMP12 CEBPB C4orf50 MPP7 GP1BA RTEL1 PPP1R3F PROC PRMT5 AP2A2 PDLIM1 ATP1A1 TBL1XR1 MEOX2 RPS6KB1 DKK1 CRK PHF5A FN1 BMP2 BIK HMGB2 IFNG NOTCH1 CHIA RSPH3 IL18RAP ANTXR1 CTSL STAT5B SFRP1 CARD11 EZH2 PIK3CG ABCB1 POLR2M BGLAP TNFSF10 SRP9 IRS1 LCN2 AHR SLC18A3 MAPK9 OR12D3 ATF4 ERBB3 CCND3 ADRB2 PCNA OLR1 IER3 ZBTB16 GJA1 ODAD1 TBX21 SRC TNC ACE LIG4 ZFPM1 CEP43 SLC22A6 TNFRSF9 SLC22A4 GALNT17 VIM AP3B1 SLC40A1 FER CDKAL1 CMYA5 IFI27 SAT1 DNAJB4 IDS GLUL GCNT2 CCNE1 ASS1 RAB5B POTEM SEPTIN8 BNC2 SERPINA3 CCHCR1 TOP2A F2 HIF1A GSDMA ZNF311 POR PTGER4 LHB TNFRSF4 INS EGF CD47 XBP1 MCL1 GPR65 PRKCA CSF2 BRCA2 HLA-DQA1 GSTT1 ARG2 HSF1 PARP9 ASPM PPARG MPO BMAL1 EXD1 AOC3 RPS6 IHH HMOX1 ATP1B1 TXN ZNF365 SERPINE1 TGFBI JAG1 SDHB CDKN1C GHR DNAH5 AKAP6 STAT4 PTAFR COL1A1 POLR1B CEACAM1 TXNRD1 DNAI1 GAS2L2 SELP CCR6 TH ALDOA EDNRA ALOX5AP CDCA3 KCNE4 NEDD4L APOE PLAUR GLI2 PRSS35 PGM3 RNASE3 CASP8 CLK1 CTSK VPS13D HBEGF ALLC IFNA13 PTGS1 TLR10 CLASP1 SPATA31F3 MAP3K9 IL17RA MLLT3 CTSS PYHIN1 ACTG2 SFTPB CCL17 EFL1 PER2 TNFSF15 TCF4 CSF2RB IL1A NFATC1 ALDH2 BCL2 IKBKB UHRF2 ACOT7 PIK3R1 ITGA4 HSPA1L AKR1C3 ZBTB38 DUSP10 AHCY ACTBL2 SCN4A SDHD ANGPT2 POSTN IL10 NFIL3 SIK3 PIN1 THBD ESR2 CDK13 RHOA F2RL1 CDC20 HERC2 TACR3 ISG20 PPBP SLC3A2 IFIT1 ACTB IL1R2 UTS2 VAV3 NDC80 TIMELESS RREB1 LRBA TGFB1 NGF P4HA1 SLC22A2 KIF23 GADD45B IL37 ADAM33 FOXO1 KRT81 GABPA MYLK MUC5AC TNFSF4 COX4I2 DNAH1 CCNF UTS2R MICU1 OCLN ALDH7A1 FGF8 LEF1 ZBTB39 NOS2 UBE2QL1 PTGIR ADRB1 SLC2A1 CYP3A4 INHBA PRDX6 AIMP2 LIF RERE FOSL2 OVOL1 FTCDNL1 SCN9A NLRP3 LZTR1 DNAJB13 CD44 CX3CL1 CTSB SCGB1A1 GTF2H5 RFC4 CCN2 ZNF652 ZMIZ1 JAK3 PDE3A PLK1 HRAS PDE4B UFD1 LDHB ABCA1 FASN S100A9 DCN SGK1 UCP1 EPHA5 CDK2 TNFSF12 SUFU CCL20 NR4A1 GGT1 SMAD1 HSPA1B RAD50 CHRNA2 PRICKLE2 IRF6 SLC26A4 TLR4 CCDC40 ALB CFB PLA2G1B SLC7A11 FMC1-LUC7L2 GSTA4 KCNMA1 RB1 PRMT2 ENC1 CHRNA7 PEX14 F7 RELB DRC1 ADORA2B HSP90AA1 NME8 PTPRC ITGAM MMEL1 MUC7 HMGCS1 HK2 BDKRB2 TNS1 AGT GPT IL7R RGS2 CEBPD NODAL PTPN22 SCPEP1 ABCC3 MAP2K1 NGFR IL33R CCL11 NSUN2 CXCR2 PDK1 UBAC2 LDLR ADAMTS4 MBL2 BCL3 GCLC BTNL2 TRIP13 IL1B CCL22 NOS3 ABL1 G6PD FADS2 NR4A2 NFILZ TGFB2 IL17A SELE CDK4 PEX5 ADCYAP1R1 HRH4 FCGR2A SLC22A3 MAPK3 TGFBR2 TMEM26 IL2RA RAB1A APAF1 NOS1 TNFRSF12A CFTR NFKB2 IL5RA

Column: 12906_2022_3637_MOESM1_ESM.xlsx-Sheet1-Unnamed_1
Genes (348): COL1A1 TBX21 FLRT2 IFNGR2 KAT2B EMX2 ANXA1 EZR PHF14 SCN2A RBM12 TNFRSF1A TCEAL1 EOMES PLAU BMP7 CXCL10 NT5DC1 TAGLN2 MGAT2 XRCC4 TP53 SMC5 ABCA3 SIAH1 CCL3 TUT4 ETS1 RAI1 AKAP10 TRMT10B RANBP6 PNN LEP SFRP1 SMAD7 PTGER4 TNFSF11 ARFIP1 ADAM8 TIMP1 MMRN1 CBLL1 YME1L1 PDLIM1 ATP11A CSF2 OLIG3 GNPDA2 THOC6 NEUROG2 TERT CPSF6 MACROH2A1 MMP2 GPX1 ADAMTS9 ITGA8 HEXIM1 ZAP70 CEP57 HGF NUP153 LDB2 PTGS1 SLC4A3 IFNG ATPAF1 CCL4 SMARCA1 STN1 WNT1 FMO4 RBP2 CEL DMTN SERPINE1 KLHL2 LYPLA1 SIPA1L1 CLDN4 DAP3 PAFAH1B2 PARN RSRC1 HIF1A RIOK2 AGAP3 CFTR FBXL3 TLR9 CMPK1 MESP1 FOSL2 HOOK3 CDH1 TRAF3IP2 RTEL1 TERF1 SCN1B GPER1 DAPK2 ATF3 HMOX1 CXCL8 CAT POU3F1 SART3 SP3 SENP7 AQP1 HOXB9 SNX2 CASKIN1 IL1B CNOT7 ICAM1 TGFB1 ARHGAP39 JUN AGER IL4R KCTD3 IL1A TAC1 SYPL1 PIP4K2A THRB LPAR1 CALCA CCN2 LAMA2 NCAN ANXA2 SOX9 PCYOX1 FRS3 ADGRB3 GRIK3 BIRC5 IL12RB2 S100A6 RBM34 PSMC6 VARS2 PPIL4 CASP8 NPTX2 CCR5 NR2F2 DLK1 ESR1 SMC3 NELFA NOS2 MEOX1 KDR SOX2 STAT6 PAPPA HOXA2 EBPL C2 GATA3 ANXA3 GPM6A AKT1 AGTR1 CRPPA MTX2 UBE2D2 HTR2A S1PR5 FGF8 B4GALT7 NRG1 DRD2 PARD6G PNP MAP3K4 CALM2 HELZ TGFBR1 CASP9 CAV1 RUNX2 MAPRE3 AAAS CP SMAD2 FASLG CDX2 CXCL12 EDN1 POSTN NSMCE3 WNT5A MRPS18C LTBP4 GSK3B ARMC8 LRBA STAT3 OAT PTGS2 ACTB SCN3A KLHL7 HDAC9 LAP3 PARP9 ABHD5 UBL5 FGFR1 UNCX EYA1 SFTPA2 SPP1 SIRT1 PDGFA NGLY1 ADCYAP1 SFTPC CCL2 GABRB2 FSHR PRELP IL26 CCL17 PARG PTPN3 TNFRSF11B ZSCAN21 RPE H2AX ANKRD1 GABRG2 CAPN5 PLCL1 TGFB3 ACE2 DSP PODXL TGFBR2 IL6R KHDRBS2 CUL4A POMC MAPK12 FNDC3A SFTPA1 CLCN6 LGALS3 S100A4 S1PR3 CEBPB FAM13A UBR1 KRT19 HPGD ACE TNF IL13 FOXC2 KIT RNF115 PAX3 PTGDR VEGFA SH3YL1 IL6 ST13 GRIN2A INPP5F PLA2G4A TGFB2 TCF15 S100A11 MYC KRIT1 IL4 NAP1L2 RNASEH1 GNL2 SOCS1 CXCR4 RELA CCNC MMP3 PLXNB2 FMOD PRSS12 EGFR CYP3A4 RPL28 DHX9 TGFB1I1 KCND2 ST14 MEX3D TTYH1 RDH14 HOXB7 SCAF1 FN1 FGF5 CER1 MYO1E TOLLIP ORM1 WNT3 COL1A2 MTF2 SLC27A5 PSIP1 CELA2A ITGB3BP PDGFRB TUBB2A FGF12 F2RL1 EGF GABRA1 PARP1 LSM1 SCN1A AMN1 PTBP2 KRT2 KLHL27 HDAC7 PRODH BMP1 NFE2L2 PLA2G2A TAF9B DPP9 SMARCA5 MUC5B PRMT3 ACTA2 PBX1 IL12B KYAT1 AREG MAPK14 PRKACA STAR

Column: 12906_2022_3637_MOESM4_ESM.xlsx-Sheet1-Unnamed_1
Caption: After removing duplicates, 17**5**  Additional file 4: Supplementary Table S5. Candidate compunds and predicted targets based on TCMSP, ETCM and BATMAN-TCM
Genes (1497): SLC46A1 JUNB TRPV3 ABCG4 COX4I1 THNSL2 GNAT2 ITPR3 CERS1 OXCT2 FTH1 CHRNA10 SLC1A4 SOCS1 POR SERPINE2 MAPK1 GSK3B CAD FADS2 SCN1A ACOT4 SETD7 SLC8A1 CDH3 POLE ADORA3 ACSL4 PLAT GRIN2B CASP8 AHR MECOM MGLL PKIA POLD1 FBP2 PDE6A ICAM1 DRD4 PPARA CHRNB3 COX5A CPLX2 PDE4C KDM1A TCF3 SLC29A2 PIPOX BAD ADH1B GCSH PLK1 AGXT2 ADORA2A SLC9A1 CDK4 FTL HDAC9 SLC5A7 CYP2B6 PRDM8 FKBP1A SLC25A2 CCL3 GPLD1 TOP1 CNR2 GABRD GABRA3 GALE AMT ADRA1B GRIN3B RAPGEF2 FOSL2 HNMT IRF1 IFNAR2 CA1 ABCB11 RDH12 GPR143 RDH14 IGF2 LANCL2 CKM PNMT IL13 USP7 ALAS1 SULT1E1 FMR1 SUPV3L1 F11 PDE6C APOC2 ATP5F1B HTR1A GABRQ BHMT LRAT S100B ALDH7A1 DHTKD1 CACNB4 IMPDH2 RXRG ACSS2 CROT AGRN AHCY RET VDAC2 PRKAA1 COMTD1 PCSK9 ADA ETHE1 UBA1 PCYT1B CA7 NPR2 PDE11A HMGCR FGF10 BIRC7 RLBP1 TYRP1 DEFB126 MT-CO1 CAV3 RPL23 RRM2 SCN3A HNF1A LARS2 NEIL2 ITGAL PDE4B SLC24A2 TGFBR1 IGF1 IL4I1 PARP10 GABRE HMBS CMPK1 NAPEPLD PSAT1 ANXA13 GNE SUCNR1 ELOVL5 HTR3C THNSL1 RPL26L1 RPL15 PPP5C CASP3 MB PRKAB1 RPL23A ITPR2 MAOB MYL2 BBOX1 KCNK4 ADH5 CALM1 FDXR KARS1 IGF1R MTHFD1L MMP2 NFS1 ADRA2A UTS2 ASNS P3H3 CTNNB1 ALDH8A1 SEC14L4 CHEK1 BICD1 NQO1 MGMT JUN PVR SMO PPP3R1 CALB1 VARS1 CDC20 LPL UROD MAT1A SREBF1 PDE4D CYP2R1 APBB1 CSNK2B DDC ABCC2 ATP13A2 SPP1 HOMER1 DBT RAP1GAP SLC6A3 GAS6 TRPA1 DHRS3 WNT10B AKT2 DLD PCOLCE UTS2R PLA2G2E PLOD3 AK5 PTGIS HSD17B6 RBP3 SCN5A KL TRPV2 SLC13A4 ACAT1 PIK3R1 AMHR2 APRT CDK5R1 SHMT2 FABP2 IDO1 CYP2C8 SLC3A1 SERPINE1 DRD3 MDM2 NUDT12 DAPK1 NPY2R GAP43 PPARG JUP HOPX LCT SLC25A4 DUT GABRB1 FGF2 PLOD1 NODAL PLCG2 DARS1 PSPH AFM NOS2 CD36 SORCS3 AKR1D1 CACNA1G SDHD SC5D VLDLR APOH AVP TYR RPL3 CHRNA2 AK2 SDS SLC7A8 CDK2 ADCY2 CRP IL6 AQP1 GLA CHI3L1 FABP6 GRIA3 CHRFAM7A KCNJ5 DPH5 CDK5R2 TXNRD1 KCNH2 PDE5A SDHA GPR55 KDM3A MMACHC CA12 ACVRL1 CHRNB2 PON1 LTB4R PPP2CB GRB2 COX6A2 EPO STIM2 DRD2 PPP1CC CHRM1 XBP1 ESRRG SLCO1B1 PDE1C SLC25A13 OXCT1 PAPSS1 ACY3 CRYZ CREB1 HIF1A HK1 PTGDR2 ABCA7 BRCA1 NEDD4 SUCLG2 KRTAP5-3 PNLIPRP2 MAPK14 SREBF2 EIF6 KYNU ITPR1 ZP3 PMP2 ANKH ALDH1A2 PSMD3 PRKAA2 PTGER4 SMARCA5 CACNG1 C3 KCNB1 SEC14L6 AR STAT1 HNF4A STIM1 ALDH1A3 SLC6A9 BDH1 BAAT KRTAP5-2 GART ELOVL3 PDE2A DRD1 IARS1 PLA2G1B LTF HCN2 KLKB1 EGLN1 RYR3 ISYNA1 SLC6A2 RDH11 PIK3CB ACOX1 AGTR2 MAT2A SLC12A7 SLC1A5 GPD1L AKT1 PRDM16 POLE3 TRAPPC3 PKP2 WDHD1 CLEC4E RGCC TBPL1 RARB TTPA RPL10L CALM3 PTGER3 COX6C NFE2L2 AK8 RPL37 ITPKA TRDMT1 GSR LPCAT1 MT3 PLD1 RERE GNAS AKR1C1 ELOVL2 COLQ CDK6 LCN2 DGAT2 CACNG3 THBD RPL13A CAV1 IKBKB TOP2B YWHAE HACL1 PRKAR1A SOAT2 ADRA1A PHOX2B TCN1 NME1 KCNN4 ASRGL1 NCF1 LGALS7 AMN NKX3-1 F3 EGLN2 PTGS1 KCNJ3 MAPK3 CDH11 CYP39A1 LIG4 CRTAP CA3 MAPK9 IMPDH1 NPR3 STAR CYB5R1 HNF4G SLC8B1 ERBB2 TRIM26 SLC6A4 CHGA ACY1 MTFMT AKT3 CDC42 HSP90B1 SULT2B1 SPX ADK ACTB MAPK12 DPYS GCH1 LIPT1 RYR1 GHRL SF3B3 SQOR PCCB CYP19A1 OPN3 KCNE5 REST SHMT1 NEIL1 MAOA DPYD CCNA2 FGF4 PDE4A FECH SLC13A5 JMJD6 HSD17B2 CYP3A4 RHO GABBR2 SLC25A20 OPRM1 TKT BNIP3 CA4 RARG PPT1 NQO2 CALY PCMT1 EDN1 ACACB TAC4 CDK15 CASQ2 CCT3 HINT1 SRD5A2 UGT8 HAP1 ABAT SRD5A3 E2F2 LSS VKORC1 HIF1AN SALL1 DAO GABRB2 PHYKPL DIO1 ATP2A1 ABCA1 ASS1 PLA2G2A HBA1 PAICS CSNK1G2 SLC25A29 UCKL1 ENPP3 LALBA BCHE PRKCB NR1H2 SP1 SDHC SRD5A1 MYOD1 TPK1 SUMO1 RPL7A PRKAB2 ADSS2 HCK CETN1 CPT1A CLN3 GLRA3 ADRB2 KANK2 SIX4 EIF3F CXCL11 MGAM TRPM8 PAH ACSL6 CYP1A1 SLC22A4 SLC12A1 OAZ2 SST TLR7 AIF1 BCL2L1 CNR1 ARF1 PF4 NT5M NFKB1 RPL19 CHRNB4 RAF1 OGDH NR1H3 NEDD4L PDE7B GLTP GPER1 WNT11 ABO RPL8 COX7A1 GC RBP1 ACP1 DNM3 SLC6A5 BCKDHA CAPN3 EPHA2 ARAF DRD5 ANK3 ENPP1 HSPA8 EDN3 STK17B FBP1 ARCN1 SLC7A3 GAPDHS BCAT1 PTGR2 DCT SLC18A3 SCD AARS1 PAOX PLB1 RFK ATIC FADS3 HTR3D HASPIN HDAC1 PTGIR WNT4 PPP2CA ANAPC2 GOT2 CALM2 SCN1B S100A8 CACNA1D DGUOK CDKN2A CACNB3 OAZ3 ALDH3A1 PECR PLD2 ABL1 CTCF SLC22A6 CRAT CEBPA ATOX1 MMP9 AKR1C3 BLVRB IL1A HDAC8 B4GALT4 NPPB SLC12A2 ATP1A2 UCP2 VCP GRIN3A ACSS1 LCTL SLC16A12 NAPRT BHMT2 SP3 AK9 EGLN3 APOA2 RENBP CYP24A1 HIBCH P2RY12 PRPS1 SLC3A2 ALK GCAT ITGAV HSPA2 SLC44A4 PNP TGFBR2 DHRS9 CTH SMAD7 CYP4F2 KLF5 METRNL RELA F7 CYB5R3 DHRS4 PIK3CA PML CBFA2T3 CHRNA4 HSD11B2 MLNR RRM1 CCND1 VDR CA2 SLC19A1 SYK CDKN1A SERPINH1 GRK2 KIF14 SLC25A12 OTC TST CEBPB SIRT1 UBE2B EDN2 IFNG HTR3B ERO1B TRPV4 PAEP AURKB SPI1 CHUK GPRC5A ALOX5 GLUL GRM7 GRIA2 COX7B GABRP MED1 NPPC CASP7 CA5A HMOX1 GYG1 SLC11A1 MMP1 GRIN1 TAS1R2 SLPI TLR4 RALA HSD3B1 RAD51 HSD17B8 CYP17A1 ANXA1 COL7A1 SLC2A4 DUOX2 PRPH COL3A1 UHRF2 CD300A HBA2 CYP27A1 PRLR ATP8B1 ACVR1 ABCB4 ABHD5 BIRC5 HDC GRK3 CCL2 HAL AHSP AFG3L2 SCN4B NAGA AARS2 DCAF5 IRX5 PPAT NR1I2 PLIN5 IZUMO1R PPARGC1B UCK2 TNF SCN7A CNST PIK3CG RUNX2 GRIA4 KDM6B PGR SFXN5 SLC32A1 EPHB2 HTR2C ADH1C ELOVL1 PODXL ADSL PLCB1 CACNB2 SOX9 SUOX TRIM24 COLGALT1 DHFR SNW1 NAE1 OPRK1 NAMPT OSBPL8 HTR7 GATM CKMT1A AGMAT CX3CR1 PTGES2 P2RX2 ADRA2B OCA2 ITGB2 WDR77 DBH MYO5A SDHB OGDHL AHCYL1 VEGFA FSCN1 OGFOD1 ADSS1 SIRT3 CHRNA6 PIM1 SLC7A1 ASPA HSD17B1 ATM EPHX2 APP FXN KDR SLC6A8 SCN10A PTK2B PRSS1 ALDH1L1 ABCC4 HSPA5 S100G CYP51A1 SNAI2 RORA EGFR AMY1A AK1 SLCO1B3 ARG1 FBLN1 MTHFS RACK1 GSTP1 SNCA RNASE1 NDRG2 GLYATL2 KCNQ1 GRIN2C HSF1 CACNA1F XDH NCOA1 IARS2 TERT SHANK3 NAGLU MTHFD2L BCKDK BCAT2 GABRA1 SLC36A1 GALC SLC66A1 HEG1 KANSL3 FOS P4HB GCDH POLG SFTPD HOXA10 NOTCH1 SLC12A5 CACNA1I PLD4 UGT1A1 CXCL8 RIPK1 ADRB3 VCAM1 ALB NR3C2 TSPO ALDH2 COLGALT2 ATP1A1 F12 G6PC1 TPH2 MTR CHKA GABRA2 SLC25A1 SLC7A4 ABCC9 PPP2R1A GCG PPP3CA KCNJ11 CA5B HRH1 UROS ELOVL4 GABRG1 GABRA5 PARP1 GJA5 MAP4K4 POLB DLST AGT MET PAX7 SLC35G1 LGALS2 NEFL SCN9A HYAL2 HTR2A PFAS CFTR PTGS2 APAF1 TRPM7 IL1B CYB5A POLE2 HTR1D PCNA UGT3A1 DNAJA3 GATA3 PIK3CD NCBP2 PRKN COX5B TAC1 TNK2 LGALS3 CSNK2A1 TNNC1 F10 CD40LG SLC47A1 SFN CACNA1S CYP1A2 MBL2 CHEK2 PRKCA TARS1 PDE3A LCK HOXA5 CETP SOD1 RRM2B SOX15 PKP3 ENPP7 RSL24D1 SCN11A GRIA1 E2F1 CDC25C LSM6 CDA ACTA1 SUCLG1 ACSL5 SIX3 CHRNA5 SUCLA2 MT-ND6 CRACR2A PTGER2 GABRB3 SLIT2 RYR2 MAP2 PDE9A CA9 ISG20 SDSL LY96 PLAU UMPS DGKI ABCC1 EPHA4 PTGER1 PHGDH PRKDC GLT6D1 GLRA2 SIGLEC1 CYP4B1 DAGLA PDE7A RAB8B TRPM5 KCNJ9 ARF6 NR0B1 CXCL2 GCK GOT1 SLC18A1 TOP2A ACADS CETN2 CXCL10 CACNB1 NPEPPS GNMT SLC18A2 ALAD ALOX5AP GSTM2 CKB MPST B4GALT2 TRPV1 SLC2A1 FABP3 NPPA BCKDHB SLC25A32 AP3D1 RUVBL2 CKMT1B GFER GABRG3 LCMT2 SLC1A6 F2 NUF2 PLD3 SEC14L2 UGCG CCL5 FNTA PTPN2 PDE3B SCN3B B4GALT1 CASP9 CHRM3 PIK3R2 NOS1 BAG1 SLC7A7 ACAD8 ACHE TGFB1 CACNA1B NCAN CHRNA3 PAX2 MATN1 TH P3H1 PRKCG LPA RDH5 HELLS AMY2B ATP1A3 PFKFB4 NR1I3 COL27A1 LCMT1 ESR1 SEC14L3 HTR3A SDHAF2 NR1H4 NUDT9 NOS3 MT-CO2 SLC25A6 GLYATL1 SLC11A2 SLC12A4 HERC5 SLC13A1 NT5C2 CA14 ACTN3 FCER1A CDKN1B CES1 CP ALDH1L2 PYGM KLF4 FOLR1 RPL11 ARHGEF2 LACTB PAM SLC7A2 AZIN1 CHDH SRR FOLR2 AADACL2 AGXT ODC1 COX7C DNMT1 SLC8A3 CHRM5 GABRA6 ECI2 MMUT TARS2 IL4 ANK2 RTCB SQLE ARPIN PTEN SOAT1 SULT2A1 NFKBIA SHBG VDAC3 ADRB1 VDAC1 HPD SIRT2 BCL2 LYZ RASSF1 PDE6B PDE8A GRIN2A NPR1 ABCC8 HSD11B1 NR3C1 MCL1 KHDRBS1 RXRA ABL2 HSP90AA1 LIAS RDH8 MTHFD1 ASCL1 SLC5A6 NRG1 PRKACA AGTR1 ARG2 SELE POLA1 TK2 RARA PIK3R3 CXCR4 NCOA2 PKD2 FFAR1 OPN4 GDF5 GJA1 PDE8B FADS1 RASA1 HACL2 GSTM1 LTA ALDH5A1 P3H2 AMD1 PPARD MTRR BCL2L11 COL1A1 ABCG1 CKMT2 P2RX3 TF MAPK10 MMAA OAT ATP5F1C NLGN3 FBXO45 HTR3E SIGMAR1 BDKRB2 GLYAT SLC13A2 ACVR1C OLR1 CHRNA9 CDH8 ETFDH GNRH1 DMGDH NAGS CACNA1C GPR18 CACNA2D1 ABCG2 PBRM1 KCNA1 TBR1 AIFM1 ASNSD1 ALDH1A1 EGF PHOSPHO1 ESR2 SUGCT SLC1A1 CTSD STX3 TBC1D32 GRIN2D C8G GPT CLDN4 TPH1 DARS2 ITGB3 DNMT3A FOLR3 LTB4R2 SIRT5 IL2 CA6 B4GALT3 CYP27B1 MT-CO3 SCN4A DPP4 AHSA1 ESRRB ECE1 FNDC5 P4HA3 PAWR RXRB NAGPA UBA3 UCN2 RB1 SLC8A2 AMDHD1 KCNMA1 P4HA2 ADCY1 NDOR1 CCNB1 NR1D1 B3GAT3 SCD5 SCN2A HAS2 COMT IGFBP3 PRSS12 SLC25A15 UROC1 SLC13A3 ABCB1 GNPDA1 ABCC6 GM2A DLL1 ELOVL6 ADCY3 PDXK IVD AVPR1A MAPK8 TACR2 ACACA ASL GET3 HSD3B2 CAMK2D HSPB1 F2RL1 PDE1B YBX3 LARP4B KCNA5 GPT2 STUB1 HTT ADRA1D KIF2C CPT2 CHRNA7 CRH KIF1A ACADM NUFIP2 FHIT NFX1 ACSL3 ATF4 B3GAT1 GAL3ST1 RARRES1 GSS MTTP HSP90AB1 CYP11A1 S100A9 DMTN STIMATE COX6B1 GABRA4 DGKA SLC25A31 SMAD3 PLA2R1 ACP3 TYMS PRKAR2B NARS1 SLC1A3 GFI1 CACNG2 DHODH CMPK2 GAPDH EXTL2 FOXA1 HTR2B EPCAM MMAB CCM2L EDA ERBB3 CYP1B1 ZNF536 IHH AMY2A JAK1 HSD17B11 SLC19A2 PRKCD EIF2AK1 PRMT3 ESRRA KCNJ6 ARV1 FCER2 CEND1 AKR1C2 COX8A MTAP GJD4 TFRC DCK FURIN NFKB2 KGD4 HAO1 ALOX15 ABCF1 SCN8A PLA2G2D AURKA IL10 EEF2 BAX CBS FGF1 FASLG JAK3 NAGK SLC38A3 NEUROD2 ELOVL7 LRRK2 PCYT1A ENPP6 GALK1 GLO1 ALAS2 ARID1A NEFH P4HA1 FTCD SLC12A6 MPO FEN1 GAMT GABBR1 ASPH PLG SI RETSAT CACNA1A PCSK6 CRHR2 UHRF1 CHRM2 PAX5 FGF23 GLRA1 HPGDS CBR1 SLC38A7 ALDH9A1 MGAT1 SLC29A1 NARS2 CYBA INS AZIN2 ABHD6 FCER1G ADRA2C GPBAR1 GUK1 CCR7 DTYMK HTR1B DNMT3B TAF7 ADIPOQ UAP1 CTPS1 CHRM4 ITFG2 OPRD1 POLE4 PDE10A SLC25A5 SIX1 MTHFD2 BAK1 GLRB JAG1 SERPINB7 GABRG2 PRMT1 HBB PYGL RARS1 RCVRN HDAC2 SCN2B PAXBP1 OAZ1 HCN4 MAD2L2 CACNA2D2 GLDC MTHFR ADORA2B IFNB1 SLC25A10 SAXO1 RUNX1T1 ADORA1 NF2 TMLHE PDE1A SRPK2 PLOD2 RDH13 AKR1B1 ACADSB ALOX15B RNF207 AVPR2 ATP5F1A HK2 PNPLA2 CCN1 DHFR2 MEX3C CUBN ACO2 OXER1 NGFR ACSL1 GUCA1A ACVR1B CPS1 CDK1 PTPN1 SLC22A5 INSR LARS1 SNAI1

Column: 12906_2022_3637_MOESM5_ESM.docx-1-Protein_Name
Caption: databases to get the corresponding targets. Finally, except for 59 components predicted no targets, 11**6**  Additional file 5: Table S6. Top 15 active compounds in the C-T network according to degree and betweenness centrality. Table S7. Top 15 candidate targets in the C-T network according to degree and betweenness centrality
Genes (15): PTGS2 RXRA HSP90AA1 ESR2 PTGS1 GABRA1 AHR ESR1 PIM1 NCOA2 ATP1A1 PRSS1 AR PGR PPARG

Column: 12906_2022_3637_MOESM5_ESM.docx-1-Protein_Name_1
Genes (15): ADORA1 RXRA XDH PTGS2 NCOA2 PPARA ACHE PTGS1 IL1B SHMT1 AR SCN5A ATP1A2 TNF PPARG
